Paper: PMC8867895
Source: Rummagene, which extracts columns of genes from supplementary tables. Genes are given as human symbols even where the study used another organism, and not in the table's order.

Column: S2056472421010826sup001.docx-1-Gene_Abbreviation
Caption: click here to view supplementary material
Genes (137): ADCY2 ADD3 ADGB AHNAK ANK3 ANKS4B AOAH APOC3 ARHGAP9 ASTN2 ATR BCL2L10 BOD1 CACNA1C CACNA1D CAND2 CAP2 CAPN2 CDH23 CDHR1 CNNM4 CNTN4 CNTN6 COL3A1 CRHR2 CSNK1G3 DCAF5 DCTN5 DDN DGKH DHH DIDO1 DISC1 DNAH7 DOCK5 DRD5 DUSP6 DYDC2 EHD1 ELAVL2 ERBB2 EVC FADS1 FADS2 FADS3 FER1L5 GABRR1 GABRR2 GALNT13 GARIN3 GGA3 GHITM GRID1 GRIN2A GRM1 GRM4 HELLS HIP1R HLA-C HTR1B IRS4 ITIH1 ITIH3 KANK4 KLF4 KMT2C LAMB1 LMAN2L MACF1 MAD1L1 MDN1 MINPP1 MRTFB MYH7 MYO10 MYO5B NCAN NCKAP5 NDUFAB1 NEK3 NF1 NFIX NIPBL NMUR2 NOS1 NRBF2 NTRK1 NUCLEOLIN OLFML2B PALB2 PCDH15 PDE10A PIK3C2A PITPNM2 PKHD1L1 PLCXD3 PLET1 PNLDC1 POLN POU3F2 PRODH PTGFR PTS RBM12 RCCD1 RGS12 RHEBL1 RIMS1 SCN2A SELENOO SERPING1 SLC22A23 SLC26A9 SLC4A1 SMARCC2 SNTG2 ST6GALNAC4 SYNE1 TCF7L1 TENM2 TENM4 THSD7A THYN1 TMEM220 TRANK1 TRAPPC12 TRPC4AP TUBB1 UNC13B UPF2 WDFY4 WDR37 XPNPEP1 XPO4 ZAN ZNF433 ZNF732
